Paper: PMC7857060 (part 1 of 3)
Source: Rummagene, which extracts columns of genes from supplementary tables. Genes are given as human symbols even where the study used another organism, and not in the table's order.

Column: mmc6.xlsx-inflammatory_genes-Table_S6_Inflammatory_genes_and_cytokine_score_related_to_Figure_6_and_Figure_7
Caption: of the collected cytokine genes and reported inflammatory response genes (Liberzon et al., 2015) (**Table S6**)  Table S6. Inflammatory genes and cytokine score, related to Figures 6 and 7
Genes (200): ABCA1, ABI1, ACVR1B, ACVR2A, ADGRE1, ADM, ADORA2B, ADRM1, AHR, APLNR, AQP9, ATP2A2, ATP2B1, ATP2C1, AXL, BDKRB1, BEST1, BST2, BTG2, C3AR1, C5AR1, CALCRL, CCL17, CCL2, CCL20, CCL22, CCL24, CCL5, CCL7, CCR7, CCRL2, CD14, CD40, CD48, CD55, CD69, CD70, CD82, CDKN1A, CHST2, CLEC5A, CMKLR1, CSF1, CSF3, CSF3R, CX3CL1, CXCL10, CXCL11, CXCL6, CXCL8, CXCL9, CXCR6, CYBB, DCBLD2, EBI3, EDN1, EIF2AK2, EMP3, EREG, F3, FFAR2, FPR1, FZD5, GABBR1, GCH1, GNA15, GNAI3, GP1BA, GPC3, GPR132, GPR183, HAS2, HBEGF, HIF1A, HPN, HRH1, ICAM1, ICAM4, ICOSLG, IFITM1, IFNAR1, IFNGR2, IL10, IL10RA, IL12B, IL15, IL15RA, IL18, IL18R1, IL18RAP, IL1A, IL1B, IL1R1, IL2RB, IL4R, IL6, IL7R, INHBA, IRAK2, IRF1, IRF7, ITGA5, ITGB3, ITGB8, KCNA3, KCNJ2, KCNMB2, KIF1B, KLF6, LAMP3, LCK, LCP2, LDLR, LIF, LPAR1, LTA, LY6E, LYN, MARCO, MEFV, MEP1A, MET, MMP14, MSR1, MXD1, MYC, NAMPT, NDP, NFKB1, NFKBIA, NLRP3, NMI, NMUR1, NOD2, NPFFR2, OLR1, OPRK1, OSM, OSMR, P2RX4, P2RX7, P2RY2, PCDH7, PDE4B, PDPN, PIK3R5, PLAUR, PROK2, PSEN1, PTAFR, PTGER2, PTGER4, PTGIR, PTPRE, PVR, RAF1, RASGRP1, RELA, RGS1, RGS16, RHOG, RIPK2, RNF144B, ROS1, RTP4, SCARF1, SCN1B, SELE, SELENOS, SELL, SEMA4D, SERPINE1, SGMS2, SLAMF1, SLC11A2, SLC1A2, SLC28A2, SLC31A1, SLC31A2, SLC4A4, SLC7A1, SLC7A2, SPHK1, SRI, STAB1, TACR1, TACR3, TAPBP, TIMP1, TLR1, TLR2, TLR3, TNFAIP6, TNFRSF1B, TNFRSF9, TNFSF10, TNFSF15, TNFSF9, TPBG, VIP

Column: mmc6.xlsx-cytokines_genes-COVID-19_consider_cytokine_storm_syndromes_and_immunosuppression_2020_3_THE_LANCET
Caption: of the collected cytokine genes and reported inflammatory response genes (Liberzon et al., 2015) (**Table S6**)  Table S6. Inflammatory genes and cytokine score, related to Figures 6 and 7
Genes (8): CCL2, CCL3, CSF3, CXCL10, IL2, IL6, IL7, TNF

Column: mmc6.xlsx-cytokines_genes-Exuberant_elevation_of_IP-10_MCP-3_and_IL-1ra_during_SARS-CoV-2_2_infection_is_associated_with_disease_severity_and_fatal_outcome_2020_3_MedRxiv
Caption: of the collected cytokine genes and reported inflammatory response genes (Liberzon et al., 2015) (**Table S6**)  Table S6. Inflammatory genes and cytokine score, related to Figures 6 and 7
Genes (14): CCL27, CCL3, CCL7, CSF1, CSF3, CXCL10, CXCL9, HGF, IFNG, IL10, IL18, IL1RN, IL2RA, IL6

Column: mmc6.xlsx-cytokines_genes-Immune_cell_profiling_of_COVID-19_patients_in_the_recovery_stage_by_single-cell_sequencing_2020_5_cell_discovery
Caption: of the collected cytokine genes and reported inflammatory response genes (Liberzon et al., 2015) (**Table S6**)  Table S6. Inflammatory genes and cytokine score, related to Figures 6 and 7
Genes (11): CSF1, CSF2, IFNG, IL18, IL1B, IL2, IL4, IL6, LTA, LTB, TNFSF13

Column: mmc6.xlsx-cytokines_genes-Immunology_of_COVID-19_Current_State_of_the_Science_2020_5_Immunity
Caption: of the collected cytokine genes and reported inflammatory response genes (Liberzon et al., 2015) (**Table S6**)  Table S6. Inflammatory genes and cytokine score, related to Figures 6 and 7
Genes (11): CCL2, CCL3, CCL7, CXCL10, CXCL11, CXCL8, CXCL9, IL18, IL1B, IL6, TNF

Column: mmc6.xlsx-cytokines_genes-Single-cell_landscape_of_bronchoalveolar_immune_cells_in_patients_with_COVID-19_2020_5_Nature_Medicine
Caption: of the collected cytokine genes and reported inflammatory response genes (Liberzon et al., 2015) (**Table S6**)  Table S6. Inflammatory genes and cytokine score, related to Figures 6 and 7
Genes (17): CCL2, CCL3, CCL3L1, CCL4, CCL7, CCL8, CXCL1, CXCL10, CXCL11, CXCL16, CXCL2, CXCL3, CXCL8, CXCL9, IL1B, IL6, TNF

Column: mmc6.xlsx-cytokines_genes-A_consensus_Covid-19_immune_signature_combines_immuno-protection_with_discrete_sepsis-like_traits_associated_with_poor_prognosis_2020_6_medRxiv
Caption: of the collected cytokine genes and reported inflammatory response genes (Liberzon et al., 2015) (**Table S6**)  Table S6. Inflammatory genes and cytokine score, related to Figures 6 and 7
Genes (6): CXCL10, CXCL8, IFNA1, IFNG, IL10, IL6

Column: mmc6.xlsx-cytokines_genes-Deep_immune_profiling_of_COVID-19_patients_reveals_distinct_immunotypes_with_therapeutic_implications_2020_7_Science
Caption: of the collected cytokine genes and reported inflammatory response genes (Liberzon et al., 2015) (**Table S6**)  Table S6. Inflammatory genes and cytokine score, related to Figures 6 and 7
Genes (9): CCL11, CCL2, CCL5, CXCL10, CXCL9, HGF, IFNA2, IL1RN, TNF

Column: mmc6.xlsx-cytokines_genes-Single-cell_analysis_of_two_severe_COVID-19_patients_reveals_a_monocyte-associated_and_tocilizumab-responding_cytokine_storm_2020_8_Nature_Communications
Caption: of the collected cytokine genes and reported inflammatory response genes (Liberzon et al., 2015) (**Table S6**)  Table S6. Inflammatory genes and cytokine score, related to Figures 6 and 7
Genes (13): CCL20, CCL3, CCL3L1, CCL4, CCL4L2, CXCL2, CXCL3, CXCL8, CXCL9, IL10, IL1B, IL6, TNF

Column: mmc6.xlsx-cytokines_genes-Systems_biological_assessment_of_immunity_to_mild_versus_severe_COVID-19_infection_in_humans_2020_8_Science
Caption: of the collected cytokine genes and reported inflammatory response genes (Liberzon et al., 2015) (**Table S6**)  Table S6. Inflammatory genes and cytokine score, related to Figures 6 and 7
Genes (20): CCL19, CCL20, CCL3, CCL4, CCL7, CCL8, CSF1, CXCL10, CXCL11, CXCL5, FGF19, HGF, IFNA1, IFNB1, IL18R1, IL6, OSM, TGFA, TNF, TNFSF14

Column: mmc6.xlsx-cytokines_genes-Kanehisa_M_and_Goto_S_KEGG_Kyoto_Encyclopedia_of_Genes_and_Genomes_Nucleic_Acids_Res_28_27-30_2000_Kegg_DataBase
Caption: of the collected cytokine genes and reported inflammatory response genes (Liberzon et al., 2015) (**Table S6**)  Table S6. Inflammatory genes and cytokine score, related to Figures 6 and 7
Genes (95): AMH, BMP3, BMP4, BMP6, BMP7, BMP8B, CCL16, CCL17, CCL18, CCL19, CCL22, CCL23, CCL25, CCL28, CD40LG, CD70, CERS1, CLCF1, CXCL12, CXCL6, EBI3, EDA, FASLG, FGF11, FGF13, FGF18, FGF2, FGF22, FGF23, FGF7, FGF9, GDF10, GDF11, GDF15, GDF7, GDF9, GH1, HBEGF, IFNL1, IFNW1, IGF1, IL12A, IL12RB1, IL12RB2, IL13, IL15, IL16, IL17C, IL1A, IL20, IL21, IL22, IL23A, IL23R, IL24, IL26, IL27, IL32, IL33, IL5, INHBA, INHBE, LIF, MIF, PDGFA, PDGFB, PDGFC, PDGFD, PF4, PF4V1, PPBP, SCYL1, SCYL2, SCYL3, SPP1, TAFA1, TAFA2, TGFB2, TGFB3, TNFSF10, TNFSF11, TNFSF12, TNFSF13B, TNFSF4, TNFSF8, TNFSF9, TPO, TSC1, TSLP, TXLNA, VEGFA, VEGFB, VEGFC, XCL1, XCL2

Column: mmc4.xlsx-STable_4_3-Table_S4_Differential_expression_of_ISG_genes_between_virus_cells_and_virus-_cells
Caption: including neutrophils, macrophages, plasma B cells, T cells, and NK cells (Figure 4 A; **Table S4**)  Table S4. Proportion of virus-positive cells, related to Figure 4
Genes (31): DDX60, GBP1, GBP2, GBP3, GBP4, GBP5, IDO1, IFI16, IFI27, IFI30, IFI35, IFI44, IFI44L, IFI6, IFIT1, IFIT2, IFIT3, IFITM1, IFITM2, IFITM3, ISG15, MOV10, PLSCR1, TDRD7, TRIM21, TRIM22, TRIM25, TRIM34, TRIM38, TRIM5, TRIM56

Column: mmc5.xlsx-TV_vs_V--Unnamed_7
Caption: See also Figure S4 and Tables S4 and **S5**  Table S5. Virus-positive cells (from BALF) compared with virus-negative cells from PBMCs and BALF, related to Figure 4
Genes (2093): AACS, AAGAB, AASDHPPT, AATF, ABHD14B, ABHD16A, ABI3, ABL2, ABLIM1, ABRACL, ABT1, ABTB1, ACAA1, ACAA2, ACAP1, ACAP2, ACAT2, ACO2, ACOT7, ACOT8, ACP1, ACTB, ACTG1, ACTL6A, ACTN4, ACTR10, ACTR3, ADA, ADAM19, ADD3, ADH5, ADIPOR1, ADISSP, ADRM1, ADSL, AGGF1, AHNAK, AIF1, AIP, AK2, AK3, AKAP9, AKIRIN1, AKR1B1, AKR7A2, ALCAM, ALDH9A1, ALDOA, ALG13, ALKBH7, ALOX5AP, AMZ2, ANAPC11, ANKRD12, ANKRD28, ANKRD44, ANKZF1, ANP32A, ANP32B, ANP32E, ANTKMT, ANXA11, ANXA6, AOAH, AP1G2, AP1S1, AP1S2, AP2B1, AP2M1, AP3M2, APBB1IP, APH1A, API5, APLP2, APMAP, APOBEC3C, APOBEC3G, APOBEC3H, APOL2, APRT, AQP9, AREG, ARF1, ARF4, ARF5, ARFGAP2, ARHGAP15, ARHGAP25, ARHGAP4, ARHGAP9, ARHGDIA, ARHGDIB, ARHGEF1, ARHGEF3, ARHGEF6, ARID5A, ARL2BP, ARL4C, ARL5A, ARL6IP4, ARL6IP5, ARL6IP6, ARLN, ARMC1, ARPC2, ARPC3, ARPC5, ARPC5L, ARRB2, ARRDC1, ASB8, ASCC2, ASF1A, ASF1B, ATAD1, ATAD2, ATF1, ATF5, ATG4D, ATG5, ATIC, ATP2A3, ATP2B4, ATP5F1A, ATP5F1B, ATP5F1C, ATP5F1D, ATP5F1E, ATP5IF1, ATP5MC1, ATP5MC2, ATP5MC3, ATP5ME, ATP5MF, ATP5MG, ATP5MK, ATP5PB, ATP5PF, ATP6V0C, ATP6V0E1, ATP6V0E2, ATRAID, ATRIP, ATRX, ATXN10, AURKAIP1, AVL9, B2M, B4GALT1, BABAM1, BAK1, BANF1, BAP1, BATF, BAX, BAZ1B, BBLN, BCAP31, BCCIP, BCOR, BDP1, BECN1, BET1, BIN1, BIN2, BLMH, BOLA3, BRK1, BSG, BST2, BTBD9, BTF3, BTN3A3, BUB1, BUB3, C11orf98, C12orf57, C12orf75, C14orf119, C19orf12, C19orf53, C1D, C1GALT1, C1QB, C1orf52, C21orf91, C9orf78, CA5B, CABIN1, CACNA1A, CALCOCO2, CALHM2, CALM3, CALR, CAMK4, CAMLG, CAMTA1, CAP1, CAPG, CAPRIN1, CAPZB, CARD11, CARD16, CARHSP1, CARS1, CASC3, CASP4, CASP7, CAST, CBL, CBLL1, CCDC107, CCDC117, CCDC12, CCDC124, CCDC167, CCDC174, CCDC32, CCDC57, CCDC69, CCDC85B, CCDC88A, CCDC88C, CCL2, CCL4L2, CCL5, CCL7, CCL8, CCM2, CCNB1IP1, CCND2, CCND3, CCNH, CCNI, CCNK, CCR2, CCR5, CCT2, CCT3, CCT4, CCT5, CCT6A, CCT7, CCT8, CD163, CD2, CD247, CD27, CD2BP2, CD300A, CD37, CD38, CD3D, CD3E, CD3G, CD40LG, CD47, CD48, CD5, CD52, CD53, CD58, CD69, CD7, CD70, CD74, CD8A, CD8B, CD96, CD99, CDC123, CDC25B, CDC26, CDC37, CDC42EP3, CDC42SE1, CDC42SE2, CDC5L, CDC73, CDCA4, CDCA7, CDK11B, CDK12, CDK17, CDK2AP2, CDKN1B, CDKN3, CDT1, CEBPB, CENPF, CENPK, CENPN, CENPU, CEP57, CERT1, CFAP251, CFAP69, CFDP1, CFL1, CGGBP1, CHCHD2, CHCHD3, CHIC2, CHMP2A, CHMP7, CHST11, CHST12, CHTOP, CHURC1, CIAO1, CIAO2A, CIAO2B, CIB1, CIRBP, CISD3, CISH, CITED2, CKAP2, CKLF, CKS2, CLEC2B, CLEC2D, CLIC1, CLIC3, CLINT1, CLN3, CLNS1A, CLPP, CLPTM1, CLSTN3, CLTA, CLTB, CMC1, CMC2, CMPK1, CMPK2, CMTM3, CMTM7, CNBP, CNIH1, CNIH4, CNN2, CNOT7, CNPPD1, CNPY3, CNST, CNTRL, COA3, COA6, COMMD1, COMMD10, COMMD6, COMMD8, COMTD1, COPB1, COPB2, COPE, COPS3, COPS6, COPS8, COPS9, COPZ1, CORO1A, CORO1B, COTL1, COX14, COX16, COX20, COX4I1, COX5A, COX6A1, COX6B1, COX6C, COX7A2, COX7A2L, COX7C, COX8A, COXFA4, COXFA4L3, CPNE1, CPNE3, CPSF6, CRBN, CREM, CRIP1, CRLF3, CRTC3, CSDE1, CSK, CSRP1, CST3, CST7, CTNNA1, CTR9, CTSC, CTSH, CTSL, CTSW, CTSZ, CUEDC2, CUL4B, CUL5, CUTA, CWC15, CXCL16, CXCR3, CXCR6, CYBA, CYBC1, CYC1, CYCS, CYFIP2, CYLD, CYTH1, CYTIP, CZIB, DAD1, DAXX, DAZAP2, DBF4, DBI, DBNL, DCAF11, DCAF7, DCK, DCP1A, DCTD, DCTN2, DCTN3, DCTPP1, DCXR, DDIT4, DDOST, DDRGK1, DDT, DDX27, DDX39A, DDX46, DDX50, DDX60, DEF6, DEFB1, DEGS1, DEK, DELE1, DENND2D, DENND4C, DESI2, DGCR6L, DGKZ, DGUOK, DHFR, DHPS, DHRS7, DHX15, DHX16, DHX29, DHX36, DHX58, DIAPH1, DIMT1, DMAC1, DNAJA1, DNAJB2, DNAJB6, DNAJC1, DNAJC15, DNAJC19, DNAJC8, DNAJC9, DNMT1, DNPEP, DOCK10, DOCK2, DOCK5, DOK2, DOP1A, DOT1L, DPM2, DPP4, DPP7, DRAM1, DRAP1, DSE, DSTN, DTX3L, DUSP1, DUSP2, DUSP6, DUT, EBAG9, EBP, EBPL, ECE1, ECHDC1, ECHS1, ECI2, ECSIT, EDF1, EEF1A1, EEF1B2, EEF1D, EEF1G, EEF2, EFCAB14, EFR3A, EFTUD2, EID1, EIF1, EIF1AY, EIF2AK1, EIF2B1, EIF2B2, EIF2S1, EIF2S3, EIF3A, EIF3D, EIF3E, EIF3F, EIF3G, EIF3H, EIF3I, EIF3K, EIF3L, EIF3M, EIF4A3, EIF4B, EIF4G1, EIF4G2, EIF4H, EIF5A, EIF6, ELF1, ELF4, ELMO1, ELOB, ELOF1, ELOVL1, ELOVL5, ELP5, EMB, EMC3, EMC4, EMC6, EMC7, EMD, EML4, EML6, EMP1, EMP2, ENDOD1, ENOPH1, ENSA, ENY2, EPB41, EPRS1, EPSTI1, ERAP1, ERAP2, ERCC1, ERCC3, ERGIC1, ERGIC3, ERH, ERI3, ERICH1, ERLEC1, ERP29, ERP44, ESD, ESYT1, ETHE1, ETV6, EVL, EWSR1, EXOSC3, EXOSC6, F2R, FAAP20, FADD, FAM110A, FAM111A, FAM120AOS, FAM174C, FAM3C, FAM53B, FARS2, FARSA, FAS, FASLG, FAU, FBXL5, FBXO34, FBXO5, FBXO6, FBXO7, FBXW5, FCER1G, FCGR2A, FCGRT, FCHSD2, FCMR, FDPS, FERMT3, FGR, FIBP, FIS1, FKBP11, FKBP15, FKBP1A, FKBP3, FKBP8, FLI1, FLII, FLNA, FLOT2, FLT3LG, FMNL1, FNBP1, FNBP4, FNIP2, FNTA, FOSB, FOXJ3, FPGS, FPR3, FRG1, FRMD4B, FTSJ1, FUS, FXYD5, FYB1, FYRD1, G6PD, GABARAP, GABARAPL2, GADD45GIP1, GALK1, GALNT2, GAPDH, GATA3, GBP1, GBP2, GBP3, GBP4, GCC2, GCH1, GDI2, GET3, GET4, GFER, GFUS, GGA2, GGCT, GHITM, GID8, GIMAP1, GIMAP2, GIMAP4, GIMAP5, GIMAP6, GIMAP7, GINS2, GIT2, GLG1, GLIPR1, GLIPR2, GLUL, GMDS, GMFB, GMFG, GMNN, GMPPA, GMPR2, GNAQ, GNAS, GNB2, GNE, GNG2, GNG5, GNLY, GNPTG, GOLGA7, GOLPH3, GOPC, GORASP2, GPAA1, GPBP1, GPM6A, GPR174, GPR180, GPR25, GPR65, GPR68, GPR85, GPRIN3, GPSM3, GPX4, GRAMD1B, GRAP2, GRK6, GRN, GRPEL1, GSAP, GSDMD, GSTK1, GSTO2, GTF2A1, GTF2A2, GTF2B, GTF2E2, GTF3A, GTF3C6, GUK1, GYG1, GYPC, GZMA, GZMH, GZMK, GZMM, H1-3, H2AZ1, H2AZ2, H3-3A, H4C3, HACD4, HADHA, HADHB, HAGH, HAPSTR1, HARS1, HAX1, HCLS1, HCST, HDAC1, HDDC2, HDDC3, HELB, HELZ2, HERC2, HERC5, HERPUD1, HERPUD2, HEXA, HIGD2A, HINFP, HINT1, HIPK1, HIPK2, HIVEP2, HK1, HLA-A, HLA-B, HLA-C, HLA-DPA1, HLA-DPB1, HLA-DRA, HLA-DRB1, HLA-DRB5, HLA-E, HLA-F, HM13, HMCES, HMGA1, HMGB1, HMGN1, HMGN2, HMGN4, HMOX1, HMOX2, HNRNPA0, HNRNPA2B1, HNRNPA3, HNRNPC, HNRNPD, HNRNPF, HNRNPH1, HNRNPK, HNRNPL, HNRNPLL, HNRNPR, HOPX, HPCAL1, HPF1, HPS1, HSD17B10, HSH2D, HSPA1A, HSPA8, HSPD1, HSPE1, HTATIP2, HTATSF1, HTRA2, IAH1, ICAM2, ICAM3, ICOS, ID2, IDH2, IDH3A, IDH3G, IER2, IFI27L1, IFI27L2, IFI35, IFI44, IFIH1, IFIT1, IFIT2, IFIT3, IFIT5, IFITM1, IFNGR2, IFT25, IGBP1, IGSF6, IKBKE, IKZF1, IKZF3, IL10RA, IL12RB2, IL15RA, IL16, IL18R1, IL27RA, IL2RB, IL32, IL4I1, ILF2, ILK, ILKAP, IMMT, IMPDH2, INIP, INO80E, INPP4A, INPP4B, INPP5D, INTS11, INTS8, IP6K2, IPCEF1, IREB2, IRF1, IRF2, IRF7, ISCU, ISG15, ISG20, ITGA1, ITGA4, ITGAX, ITGB1, ITGB1BP1, ITGB2, ITGB7, ITM2A, ITM2B, ITM2C, ITPR2, ITSN2, JAGN1, JAK1, JAK2, JCHAIN, JPT1, JTB, JUNB, JUND, KCNA3, KDELR1, KDM2A, KEAP1, KGD4, KHDRBS1, KIAA0040, KIAA1143, KIF20B, KIF22, KIF2A, KIF5B, KLF13, KLF6, KLHDC3, KLLN, KLRC1, KPNA2, KPNA3, KPNB1, KRT10, KRTCAP2, KYNU, L3HYPDH, LAG3, LAGE3, LAMP1, LAMP3, LAMTOR1, LAMTOR2, LAMTOR4, LAP3, LAPTM5, LASP1, LAT, LBH, LBR, LCK, LCMT1, LCP1, LCP2, LDHA, LDHB, LETMD1, LGMN, LILRB4, LIMA1, LIMD2, LIME1, LITAF, LIX1L, LMAN2, LMF2, LMNB1, LMO4, LNPEP, LPIN2, LPXN, LRBA, LRP10, LRRFIP1, LRRK1, LSM1, LSM10, LSM14A, LSM2, LSM3, LSM6, LSM7, LSM8, LSP1, LTA, LTAP1, LTB, LUC7L3, LY6E, LY9, LYAR, LYN, LYPLA1, LYSMD2, LYST, LYZ, M6PR, MAD2L1BP, MAD2L2, MAFB, MAGED2, MAGOH, MAP3K5, MAP4, MAPRE2, MARCKS, MARK2, MAT2A, MAT2B, MATK, MAVS, MAX, MAZ, MBP, MCL1, MCM3, MCRIP1, MCRS1, MCUB, MDH1, MEA1, MEAF6, MED10, MED11, MED16, MED17, MED8, MESD, METAP1, METRNL, METTL23, METTL26, METTL5, MFAP1, MFF, MFNG, MGMT, MICB, MICOS13, MICU2, MIEN1, MIER1, MIF, MIS18BP1, MITD1, MLEC, MLF2, MMADHC, MNAT1, MNDA, MOB2, MORC3, MOSPD3, MPC1, MPG, MPHOSPH8, MPPE1, MPV17, MPV17L, MRFAP1, MRFAP1L1, MRPL11, MRPL17, MRPL2, MRPL20, MRPL22, MRPL27, MRPL28, MRPL33, MRPL34, MRPL4, MRPL41, MRPL43, MRPL44, MRPL49, MRPL51, MRPL52, MRPL54, MRPS10, MRPS14, MRPS15, MRPS16, MRPS18B, MRPS2, MRPS21, MRPS24, MRPS25, MRPS30, MRPS33, MRPS34, MRPS35, MRPS6, MRPS9, MS4A4A, MS4A7, MSMB, MSN, MT-ATP6, MT-CO1, MT-CO2, MT-CO3, MT-CYB, MT-ND1, MT-ND2, MT-ND3, MT-ND4, MT-ND4L, MT-ND5, MT-ND6, MT1F, MTCH2, MTDH, MTF2, MTFP1, MTHFD2, MTHFS, MTIF3, MTPN, MTRFR, MVP, MX1, MXRA7, MYCBP2, MYD88, MYH9, MYL12A, MYL12B, MYL6, MYNN, MYO1G, MYO9A, MZT1, MZT2A, MZT2B, N4BP1, NAA38, NAAA, NACA, NAPA, NBEAL2, NBR1, NCAPD2, NCF4, NCKAP1L, NCOA2, NCOA4, NCOR1, NCOR2, NDC80, NDEL1, NDUFA1, NDUFA12, NDUFA2, NDUFA3, NDUFA5, NDUFA6, NDUFAB1, NDUFAF3, NDUFAF8, NDUFB11, NDUFB2, NDUFB3, NDUFB4, NDUFB5, NDUFB7, NDUFB9, NDUFC1, NDUFS3, NDUFS4, NDUFS5, NDUFS6, NDUFS7, NDUFS8, NDUFV1, NDUFV2, NEDD9, NEMF, NFATC2, NFATC3, NFIL3, NFU1, NGDN, NHERF1, NHP2, NICOL1, NIN, NIPAL3, NKG7, NLRC3, NLRC5, NME2, NMI, NMRAL1, NMRK1, NMT1, NOC2L, NOD1, NOL11, NOL7, NOP14, NOP53, NOSIP, NPDC1, NPIPB5, NPM1, NR3C1, NRBP1, NRDC, NSA2, NSD1, NSD3, NSF, NSMCE1, NSMCE4A, NT5C, NT5C3A, NT5DC1, NTMT1, NUB1, NUCB1, NUCLEOLIN, NUDC, NUDCD2, NUDT1, NUDT21, NUDT22, NUMA1, NUPR1, NUTF2, OAS1, OAS2, OAS3, OASL, OCIAD1, OCIAD2, OGFR, OLA1, OPHN1, OPTN, ORAI1, ORMDL1, ORMDL3, OST4, OSTF1, OTUB1, OTUD1, OTULINL, OVCA2, OXA1L, OXCT1, OXLD1, OXNAD1, P2RY10, P2RY8, P4HB, P4HTM, PABPC1, PAFAH1B3, PAGR1, PAIP2, PAK2, PALM2AKAP2, PARD6B, PARK7, PARP1, PARP10, PARP8, PARP9, PATL2, PAXX, PBXIP1, PCBP1, PCED1B, PCGF5, PCID2, PCIF1, PCNT, PDCD1, PDCD10, PDCD2, PDCD4, PDCD5, PDCD6, PDCL3, PDE4B, PDE6D, PDGFA, PDHB, PDIA3, PDIA6, PDK3, PDLIM2, PEBP1, PET100, PEX2, PFDN1, PFDN4, PFDN5, PFKL, PFKP, PFN1, PGAM1, PGK1, PGLS, PGM1, PHB1, PHB2, PHF11, PHF14, PHF19, PHF5A, PHLDA1, PHPT1, PHYKPL, PI4K2B, PIAS1, PIBF1, PIGC, PIGF, PIK3CD, PIN1, PKN1, PLAAT3, PLAAT4, PLAUR, PLCG2, PLEKHF1, PLEKHJ1, PLGRKT, PLP2, PLPP1, PLSCR1, PLSCR3, PML, PMM1, PMS1, PMS2, PMVK, PNKD, PNPLA2, PNPT1, PNRC1, PNRC2, POLD4, POLDIP2, POLR1D, POLR1H, POLR2A, POLR2B, POLR2C, POLR2D, POLR2E, POLR2J, POLR2K, POLR2L, POLR3GL, PPA1, PPARA, PPDPF, PPIA, PPIB, PPID, PPIH, PPM1G, PPM1K, PPM1M, PPP1CA, PPP1CC, PPP1R11, PPP1R12A, PPP1R16B, PPP1R18, PPP1R2, PPP1R21, PPP1R7, PPP2R1A, PPP2R2A, PPP3CC, PPP4C, PPP4R3B, PPP6C, PPP6R1, PPWD1, PQBP1, PRDX2, PRDX3, PRELID1, PREP, PRF1, PRKACB, PRKAR1A, PRKCH, PRKCQ, PRKD2, PRKRA, PRKRIP1, PRMT1, PRMT2, PRNP, PRP4K, PRPS1, PRR13, PRR14L, PRRC2A, PRRC2B, PRRC2C, PSMA2, PSMA3, PSMA5, PSMA6, PSMA7, PSMB1, PSMB10, PSMB3, PSMB6, PSMB8, PSMB9, PSMC2, PSMC3, PSMC4, PSMC5, PSMC6, PSMD13, PSMD2, PSMD3, PSMD7, PSMD8, PSME1, PSME2, PSME3, PSME3IP1, PSMF1, PSMG2, PSMG3, PSTPIP1, PTDSS1, PTGES2, PTGES3, PTGIR, PTMS, PTPN1, PTPN11, PTPN22, PTPN4, PTPN6, PTPN7, PTPRA, PTPRC, PTPRCAP, PTRHD1, PTTG1, PUM2, PURA, PXN, PYHIN1, PYURF, QDPR, QKI, R3HDM4, RAB11A, RAB11B, RAB1B, RAB24, RAB27A, RAB33A, RAB5IF, RAB8A, RABAC1, RABEP1, RABIF, RAC2, RACK1, RAD23A, RAD23B, RALB, RALGAPB, RALY, RAN, RANBP1, RANGRF, RAP1GDS1, RARA, RASAL3, RASGEF1B, RASGRP2, RBBP4, RBBP6, RBCK1, RBIS, RBL2, RBM3, RBM39, RBM47, RBM48, RBMX, RBPJ, RC3H1, RCHY1, RCSD1, RDH14, RECQL, REEP5, RELA, RER1, RESF1, REST, REX1BD, REXO2, RFC1, RFTN1, RGL4, RGS10, RHOA, RHOF, RHOG, RHOH, RIC8A, RICTOR, RIF1, RIGI, RIMOC1, RIOK1, RIOK3, RIPK1, RIPK2, RIPOR2, RNASEH2B, RNASEH2C, RNASET2, RNF113A, RNF149, RNF166, RNF167, RNF181, RNF187, RNF19B, RNF216, RNF34, RNF4, RNF41, RNF5, RNF7, RNH1, RNPS1, RORA, RPA3, RPAP3, RPF1, RPIA, RPL10, RPL10A, RPL11, RPL12, RPL13, RPL13A, RPL14, RPL15, RPL17, RPL18, RPL18A, RPL19, RPL21, RPL22, RPL22L1, RPL23A, RPL24, RPL27, RPL27A, RPL28, RPL29, RPL3, RPL30, RPL31, RPL32, RPL34, RPL35, RPL35A, RPL36, RPL36AL, RPL37, RPL37A, RPL38, RPL39, RPL4, RPL41, RPL5, RPL6, RPL7A, RPL8, RPL9, RPLP0, RPLP1, RPLP2, RPN2, RPS10, RPS12, RPS13, RPS14, RPS15, RPS15A, RPS16, RPS18, RPS19, RPS19BP1, RPS2, RPS21, RPS23, RPS24, RPS25, RPS26, RPS27, RPS27A, RPS28, RPS29, RPS3, RPS3A, RPS4X, RPS4Y1, RPS5, RPS6, RPS6KA1, RPS6KB2, RPS7, RPS8, RPS9, RPSA, RRAGA, RRP1B, RSAD2, RSF1, RSL1D1, RSL24D1, RSU1, RTCB, RTF1, RTF2, RTP4, RTRAF, RWDD1, RWDD3, RWDD4, RYR3, S100A4, S100A8, S100A9, S1PR4, SAFB2, SAMD3, SAMD9, SAMD9L, SAMHD1, SAP18, SAP30BP, SARAF, SART1, SART3, SASH3, SBDS, SBF1, SBF2, SCAMP2, SCAMP3, SCAND1, SCGB1A1, SCGB3A1, SCML4, SDC3, SDF2, SDHA, SDHB, SDHC, SEC11C, SEC13, SEC61B, SECISBP2L, SELENOH, SELENOK, SELENOT, SELENOW, SELL, SELPLG, SEM1, SEMA4D, SEPTIN1, SEPTIN6, SEPTIN7, SEPTIN9, SERBP1, SERINC1, SERP1, SERPINB1, SERPINB6, SERPINB9, SERPING1, SERTAD1, SETD2, SETD3, SF1, SF3A1, SF3A2, SF3B1, SF3B2, SF3B4, SF3B6, SFPQ, SGF29, SGK1, SGPL1, SH2D1A, SH2D2A, SH3BGRL, SH3BGRL3, SH3BP1, SH3KBP1, SHARPIN, SHFL, SHISA5, SHLD1, SHMT2, SIGIRR, SIPA1, SIRPG, SIRT2, SIT1, SKA2, SKAP1, SKIC8, SKP1, SLA, SLA2, SLAMF1, SLAMF6, SLBP, SLC10A3, SLC11A1, SLC25A12, SLC25A3, SLC25A5, SLC25A6, SLC2A3, SLC31A1, SLC38A5, SLC66A3, SLC71A1, SLC7A6OS, SLF1, SLFN12L, SLFN5, SLITRK2, SLPI, SLU7, SMAP1, SMARCB1, SMARCC1, SMARCC2, SMARCD1, SMARCE1, SMC1A, SMC3, SMC4, SMC6, SMDT1, SMIM10L1, SMIM12, SMIM20, SMIM29, SMNDC1, SNAP47, SNAPIN, SNF8, SNRNP25, SNRPA, SNRPA1, SNRPB, SNRPC, SNRPD1, SNRPD2, SNRPD3, SNRPF, SNRPG, SNW1, SNX17, SNX20, SNX27, SNX5, SNX6, SOCS1, SOD1, SP100, SP110, SP140, SP2, SPAG7, SPATA13, SPCS1, SPCS2, SPG21, SPI1, SPN, SPOCK2, SPP1, SPSB3, SPTAN1, SRGAP1, SRI, SRP54, SRP68, SRP9, SRPRA, SRRM1, SRRT, SRSF1, SRSF10, SRSF4, SRSF7, SRSF9, SS18L2, SSBP1, SSBP4, SSNA1, SSR2, SSR4, SSRP1, SSU72, ST13, ST3GAL1, ST6GAL1, ST8SIA4, STAMBP, STARD3, STARD3NL, STARD7, STAT1, STING1, STIP1, STK10, STK17A, STK17B, STK25, STK38, STN1, STOML2, STRAP, STRIP1, STUB1, STX8, SUB1, SUCLG1, SUCO, SUDS3, SULT1A1, SUMO1, SUMO2, SUN2, SUPT16H, SUPT3H, SUPT6H, SURF4, SUSD3, SYF2, SYNE1, SYNE2, SYNRG, SYTL1, TADA3, TAF11, TAF1B, TAF7, TAGAP, TAGLN2, TALDO1, TANK, TAP1, TAPBP, TARS1, TAX1BP1, TBC1D1, TBC1D10C, TBC1D5, TBCA, TBCB, TBCC, TBPL1, TBX21, TC2N, TCEA1, TCP1, TECR, TERF2IP, TES, TESC, TESPA1, TEX264, TF, TFAM, TFDP1, TFG, TGFBR2, TGOLN2, TGS1, THAP7, THBS1, THEM4, THEMIS, THOC7, THRAP3, THYN1, TIA1, TIMM13, TIMM17B, TIMM23, TIMM8B, TINF2, TK1, TKT, TLE5, TLN1, TMA7, TMCO1, TMED9, TMEM106C, TMEM109, TMEM11, TMEM126B, TMEM140, TMEM141, TMEM14A, TMEM14C, TMEM160, TMEM179B, TMEM18, TMEM183A, TMEM222, TMEM230, TMEM243, TMEM248, TMEM256, TMEM258, TMEM35B, TMEM50A, TMEM60, TMEM62, TMEM9B, TMPO, TMSB4X, TMUB1, TMX1, TMX4, TNFAIP3, TNFAIP8, TNFRSF14, TNFRSF1B, TNFSF10, TNFSF8, TNIK, TNIP1, TOMM20, TOMM22, TOMM5, TOMM7, TOP1, TOPBP1, TOR1AIP1, TOX4, TP53RK, TPGS2, TPM3, TPM4, TPR, TPST2, TPT1, TRABD, TRADD, TRAF1, TRAF3IP3, TRAF7, TRAFD1, TRANK1, TRAPPC1, TRAPPC4, TRAT1, TRIM14, TRIM21, TRIM22, TRIM25, TRIM27, TRIM4, TRIR, TRMT112, TRNAU1AP, TRPT1, TSC1, TSC22D4, TSEN15, TSEN54, TSG101, TSLIG1, TSPAN5, TSPO, TSR2, TSTD1, TTC32, TTC39C, TUBA1B, TUBA4A, TUBB, TUFM, TVP23B, TWF2, TXN2, TXNDC9, TXNL1, TYMS, U2AF2, UBA1, UBA2, UBA52, UBAC2, UBAP1, UBASH3A, UBC, UBE2A, UBE2B, UBE2C, UBE2D2, UBE2D3, UBE2G1, UBE2G2, UBE2I, UBE2J2, UBE2L3, UBE2L6, UBE2N, UBE2V2, UBL5, UBLCP1, UBXN1, UBXN4, UCHL5, UCP2, UFC1, UFL1, UNC45A, UPF2, UPF3B, UQCR10, UQCRB, UQCRC1, UQCRC2, UQCRFS1, UQCRH, URM1, UROD, USP18, USP25, USP33, USP34, USP36, USP9X, UVRAG, UXT, VAMP8, VASP, VAV1, VBP1, VCF1, VCP, VDAC1, VDAC2, VMA21, VOPP1, VPS25, VPS28, VPS29, VPS36, VPS37A, VPS37B, VPS4B, VPS51, VTI1A, VTI1B, WAS, WASHC3, WDR1, WDR33, WDR82, WDR83OS, WFDC2, WIPF1, XBP1, XCL1, XRCC5, XRCC6, YBX1, YDJC, YEATS2, YEATS4, YIPF5, YTHDC2, YTHDF2, YWHAB, YWHAE, YWHAH, YWHAQ, YWHAZ, ZAP70, ZBP1, ZBTB20, ZC3H15, ZC3HAV1, ZCCHC17, ZCRB1, ZDHHC12, ZDHHC3, ZEB1, ZEB2, ZGPAT, ZMAT2, ZNF106, ZNF146, ZNF148, ZNF22, ZNF24, ZNF26, ZNF267, ZNF397, ZNF428, ZNF524, ZNF581, ZNF683, ZNF800, ZNFX1, ZNG1B, ZNHIT1, ZSWIM7, ZYX
